Paper: PMC10763477
Source: Rummagene, which extracts columns of genes from supplementary tables. Genes are given as human symbols even where the study used another organism, and not in the table's order.

Column: 12905_2023_Article_2846.nxml--Symbol
Caption: of a combined p value less than 0.01 and a combined z score above **2**  Top 100 different expression probeszScoreTMEM182CCHCR1LRRC37A2ZMYND19KCNQ4PAPD4MOCOSNCBP2-AS2LOC642236ITPR1DDX49GTSE1MRGBPUBASH3BBAIAP2L1SAP30LENOX2TXNRD3 /// TXNRD3NBB3GNT5DCLRE1BZNF367ACTR3BLRRFIP1MIR3658 /// UCK2SMIM7CBLL1SRGAP1AK021804MSI2DMXL1TNS1SOX9-AS1CHEK1RP13-238F13.5FERMT1FAM83BNUF2EIF3BMCM10NANOGOPRK1SLC25A51XISTANLNSLC38A9KAT6BLSM14BMND1FNDC3B///LOC101928615TNRC6ATXNRD3///TXNRD3NBAC092620.2MRPL9HNF4GPHF19ALYREFC3orf55FAM60ATMEM27MTUS1MAGEB1
Genes (50): ACTR3B ALYREF ANLN B3GNT5 BAIAP2L1 CBLL1 CCHCR1 CHEK1 CLTRN DCLRE1B DDX49 DMXL1 EIF3B ENOX2 FERMT1 GTSE1 HNF4G ITPR1 KAT6B KCNQ4 LRRC37A2 LRRFIP1 LSM14B MAGEB1 MCM10 MND1 MOCOS MRGBP MRPL9 MSI2 MTUS1 NANOG NCBP2AS2 NUF2 OPRK1 PHF19 SACK1B SAP30L SINHCAF SLC25A51 SLC38A9 SMIM7 SRGAP1 TENT2 TMEM182 TNRC6A TNS1 UBASH3B ZMYND19 ZNF367
